Paper: PMC6055626
Source: Rummagene, which extracts columns of genes from supplementary tables. Genes are given as human symbols even where the study used another organism, and not in the table's order.

Column: opth-12-1155.nxml--Gene
Caption: TATAA human reference gene panel and ValidPrimeACTBB2MGAPDHGUSBHPRTUBCPPIARPLP18STBPTUBB5YWHAZValidPrime
Genes (10): UBC, YWHAZ, GAPDH, B2M, HPRT1, TUBB, GUSB, PPIA, ACTB, TBP
